Gene lists read by software from the paper's tables and supplementary files (Rummagene). Names were converted to human gene symbols, whatever the organism studied; row order is not kept.

Genes (15): RPS15 RPS25 RPS17 RPS20 RPS19 RPS26 RPS27 RPS16 RPS23 RPS18 RPS5 PSMD1 RPS21 RPS13 RPS24
Column: 12891_2024_7226_MOESM2_ESM.docx-3-S28

Paper: PMC10863077
